Source: Rummagene, which extracts columns of genes from supplementary tables. Genes are given as human symbols even where the study used another organism, and not in the table's order.

Genes (596): IKBKE, HHAT, PIK3AP1, TRAFD1, PARP3, ITK, SLC24A2, GAD1, OR13A1, MAX, MAP3K8, BCL2L14, RASGRP3, FAM43A, CETP, ABCA6, TNFAIP3, SLC38A1, NRG2, IL22RA1, SPX, DIO2, CEBPB, RIPK3, OLFML3, AKNAD1, ICAM2, ANK2, ETS2, HYAL4, CFLAR, C6orf58, PLA2G10, SOWAHD, CARTPT, RILP, IL15, NOD2, CCND1, SOX9, DRC1, PSMB10, KCNE4, PSTPIP2, MCF2L2, TRIM56, NFIX, NUB1, ATF3, DPYD, SAMD9L, SMCHD1, DENND3, TCAF2, OLIG2, PIGR, SBNO2, SPATA32, TRIM25, ALS2CL, IL16, ACTA2, BIRC3, TMSB10, AP3B1, CPN1, FBXO40, TSPAN8, ARHGAP12, LHX9, SEMA3E, SLC6A5, TNFSF10, IFI6, SLFN5, WIPI1, SEC16B, FAS, HHEX, SCML4, CGA, LY6E, BST2, GABRB1, NNMT, GPBAR1, RORB, TMEM140, CLIC2, RHEBL1, BDKRB2, ACSM1, CYP4F2, S100B, DAB2IP, CIITA, RBM11, CP, FMN1, SLC4A10, N4BP2L1, CGB7, JAK2, SAA2, VAMP5, CLEC18A, ATXN1, MPPE1, CD82, FCAMR, PHLDA1, TRIM69, GPR39, HLA-B, CX3CL1, OR3A2, EGFR, DDX60, RSAD2, CXCL2, CCDC125, ACY3, ETV6, EBI3, IL12A, ELF3, IGFBP3, PLSCR1, ZBTB20, ZBP1, CLDN10, GPR52, PDK4, CFH, IFIH1, C19orf38, FEZ1, RPH3A, C4orf50, SCHIP1, MT2A, CDC42EP1, SIK1, DIO1, BATF3, TRIM21, RMC1, METTL24, PLA2G4C, KRTDAP, TMEM229B, TMEM154, CXCL16, CXCL12, DDX60L, GPR37L1, TENT5A, PAK5, TRANK1, MOB3C, CAMK1D, DUSP10, APOL6, KLKB1, KLF4, IRF2, DCC, ZNF536, H4C12, KCNMB2, PARP10, NR4A1, CCDC170, LAMA3, CASP10, NFKB2, NRN1, RAG1, KLB, GREM1, CYP8B1, KL, PLK2, NUGGC, PTX3, ST18, AK8, NEXMIF, PLA1A, COL24A1, TYMP, MUC13, IL12RB1, SLC7A11, SEMA3D, MTNR1B, PCDH17, LYRM9, TXK, FAM117B, CD47, CALHM6, CCK, SMARCD3, HLA-A, TRPV2, TFAP2A, SLC35F1, ADAMTS9, UST, PDE3A, TMOD1, LAP3, MYD88, MMAA, LRRC27, PDE10A, RAMP3, RTP4, JDP2, ICOSLG, FAM229B, NAT8, MEGF11, TIAM2, IRF1, LRCH2, GPX2, TNFRSF11B, CFAP53, APOB, ZNF217, CEBPD, CA3, BLNK, HEG1, NAMPT, HSPB1, XYLT1, IL18RAP, GBP2, PRLR, KRTCAP3, TAAR1, CLIC5, LRRTM2, IPCEF1, NEU4, IL15RA, DGKG, TMPRSS2, SAT1, C1QTNF4, FRAS1, STX1B, SYTL2, AK5, RNF19B, SHC4, DLGAP2, ESRRB, ARSJ, SCN1A, ABCB1, PARP8, TMEM236, SH2B3, LIPH, AJUBA, MIA2, PRRG4, VWA3B, MR1, LAMP3, ASTN1, NR4A2, GRIA1, SP100, RGS20, C3, SOCS1, MOV10, NHLH2, ISG20, APOBEC4, TGM2, PHF11, TMEM132D, RUNX1, ENPP7, EGFL6, BMERB1, CYSLTR2, PLAAT3, SLC12A7, SLC26A7, WDR86, GC, KMO, IRF8, GIMAP2, GOLGA7B, MYCBPAP, UBR2, DRAM1, PCGF5, RAB24, RAD21L1, EGR2, ABCA9, NFKBIZ, SHISAL1, FSTL4, EPSTI1, CIMIP6, MX2, CAPN3, RNASET2, ANKFN1, SEPTIN6, GRAMD2A, RHBDF2, FGF2, C9orf153, CXCL14, MRC1, FILIP1L, HK2, NLGN4Y, ZSCAN10, CNTN5, ZNFX1, NFKBIA, AKAP7, CYP4F12, STEAP1B, SSPN, CD274, SAMHD1, PLA2G1B, TMT1A, PLEKHG7, CRIM1, DOCK9, VGLL2, DHRS9, LHFPL6, GRIK4, NACAD, OPTN, ABCC11, PLEKHG4B, SLIT2, CIMAP3, NRP1, NFATC2, FAM110C, BTC, HIVEP2, ACTC1, SLC28A3, WNT10A, SFTPA2, MT1X, GBP6, PRSS50, EHD3, LGI3, SIDT1, GADL1, FN1, ADAMTSL3, SLC6A20, PLCH1, GBP1, HSD17B3, LIPT1, GPM6A, GABARAPL1, PML, GAP43, KCNA2, NEDD4, EDN1, ZHX2, TMEM255B, LGALS13, EXOC3L4, CCDC71L, CD74, WHRN, C22orf42, SPSB1, RNF24, HAPLN3, EIF4E3, SERINC5, KPNA7, ERN1, ATP10B, HTATIP2, TRIM67, GALM, IFI44L, HOXB13, MXI1, TMEM88, COL1A1, WARS1, CA4, THSD7A, LYPD5, CHAC1, B3GALT1, ITIH6, CSMD2, MLNR, CCDC68, RNF213, GBP3, PXT1, SYNPO2, TRIM22, CTH, ACSL5, MBOAT4, SLC17A8, GCM1, CD44, DGLUCY, ERAP2, LRP2, NFATC1, PLAAT4, EHF, CLIP4, CTSS, ERAP1, IL12RB2, S1PR1, NMI, HSPA6, NR5A2, MYO1A, KCTD12, SETD7, SP140, PARP14, BCO1, CIMIP5, PATL2, PBDC1, CDK6, HOPX, MX1, RGS6, L3MBTL4, ADGRG7, XDH, DYNC1H1, SLCO5A1, SEZ6L, FAM177B, RUFY4, NCOA3, CAV2, TDO2, NPFFR2, LIF, MYH7, SLC22A4, KLHDC7A, FAT3, DCDC2B, TBX21, HELB, PRKD2, L3HYPDH, GBP5, PCDHB1, KIAA0040, PLEKHG1, STOML3, APOL3, NFAM1, C4orf51, POU5F1B, C1R, ACE2, FGF14, PTK2B, KCNC2, HDC, RELN, UTRN, ADAR, XRN1, IFI27, NPAS4, SYNPO2L, CDK18, CD38, KCNT2, CCDC42, CD40, FBXO6, DEPTOR, MC4R, B3GNT5, CHRNA1, LYN, HPCAL1, GLIPR2, BACH2, NIM1K, STX11, CHD5, CREBRF, EIF2AK2, ABTB2, NTRK2, CXCL9, TAPBPL, HCN1, SCN3A, ZC3H12A, MTMR10, PARP12, ZNF385C, MSS51, KCNU1, WDR49, RAB30, CACNA1E, TMEM178A, MDK, TDRD7, PXDC1, CASP8, SAMD4A, PLEK, TNFRSF9, CPVL, BSX, CSF1, ATP1B1, GHRL, ADRA1B, INPP1, RIPK2, ASB2, CR1L, COL22A1, ACSS1, JAG1, PCDH10, IFIT5, AFAP1L2, C1QTNF9, C19orf12, HAP1, INHBE, CRH, TRIM5, UHMK1, LOXL2, BHLHE41, TSHR, STAT1, ARL4C, USP18, C2CD4B, CH25H, FCGR2A, MMP21, IL6ST, WDFY1, MAB21L1, FGD6, ACHE, CCDC158, CPNE9, HPD, MCHR2, RUNX2, OASL, CHGA, IL7, CALCA, PTPRD, STARD5, RGS9, NKX3-2, PPIC, ZNF467, TRIM38
Column: NIHMS1540810-supplement-2.xlsx-Supplementary_Table_1-Unnamed_5
Caption: Data Fig. 1g. We named these newly mapped regions IREs for “Induced Regulatory Elements” (**Supplementary Table 1**)

Genes (595): KCNMB2, PTK2B, HCN1, RORB, TMEM236, TRIM56, RAMP3, C6orf58, CD47, ASTN1, CCDC68, LGALS13, MYD88, ERN1, ERAP1, FAS, FBXO6, BMERB1, GBP2, GREM1, USP18, FAM229B, FCGR2A, ETV6, SLC7A11, LHFPL6, TRPV2, ACHE, ZNF217, C1R, DPYD, ZHX2, CLIC2, EIF2AK2, PAK5, SP100, CFH, RILP, GPR39, HEG1, MSS51, DYNC1H1, JAG1, EBI3, CLIP4, PLK2, NKX3-2, DUSP10, NPFFR2, PLEKHG1, KCNU1, BATF3, GIMAP2, CHGA, DOCK9, CYP4F12, DENND3, CARTPT, BST2, KLB, ADAR, NFIX, HAPLN3, GPR52, AK5, PDK4, B3GNT5, CPN1, UHMK1, SLIT2, IL22RA1, L3HYPDH, CX3CL1, SYTL2, CIMIP5, PLEKHG4B, MOB3C, SMARCD3, RUFY4, CYSLTR2, ADAMTS9, KCTD12, HDC, SOWAHD, PLSCR1, STX1B, PRKD2, TSPAN8, RAB24, GRIK4, HOPX, C19orf38, LIF, CHRNA1, FBXO40, RHEBL1, C3, N4BP2L1, PARP3, IL6ST, TUBB8B, CCDC158, OPTN, SLFN5, SLC17A8, PARP12, WDR49, RIPK3, LAMA3, MAP3K8, ARL4C, TIAM2, CCDC125, ACY3, VAMP5, TDRD7, SAA2, MXI1, CGB7, IL15RA, NPAS4, CDC42EP1, SLC24A2, MTMR10, HPD, LIPH, ACSL5, DCDC2B, GPR37L1, CD82, PPIC, CIITA, SCN3A, PCDHB1, DLGAP2, OR3A2, MYCBPAP, SLC12A7, AK8, IL12RB2, SLC22A4, OASL, CHD5, SLC26A7, IFIH1, LGI3, CAMK1D, CCK, IRF8, PARP10, NMI, WHRN, C4orf51, SIDT1, TRIM21, MYO1A, GBP1, MBOAT4, NAMPT, RGS6, ADGRG7, CLEC18A, STOML3, ACTA2, NOD2, PHF24, ATP1B1, CASP10, CXCL14, LYPD5, GBP3, GCM1, CREBRF, CD274, IL15, GABARAPL1, PLCH1, GRIA1, CTH, CCDC170, C19orf12, SYNPO2, CALHM6, CD38, CXCL12, GAD1, NLGN4Y, RGS20, IL12RB1, TBX21, ZBTB20, NNMT, CLIC5, COL22A1, LRCH2, ADRA1B, COL1A1, SYNPO2L, XRN1, PLEKHG7, FMN1, BTC, NHLH2, XDH, CFAP53, WDFY1, FAM177B, IFIT5, MMP21, MC4R, RNF213, SEZ6L, HTATIP2, ICAM2, AKAP7, ZNF536, RAD21L1, TMT1A, TMOD1, LAP3, ELF3, SLC6A20, LOXL2, NR5A2, PATL2, ATXN1, FILIP1L, KRTDAP, TMSB10, RMC1, STARD5, NEXMIF, KRTCAP3, SPX, PLA2G4C, TDO2, EHF, TXK, FGF2, CD74, BCO1, L3MBTL4, HHAT, KCNT2, TMEM154, TYMP, LYRM9, IL7, GABRB1, DHRS9, TRIM69, PCDH10, APOB, ABCC11, MMAA, UTRN, DEPTOR, PHLDA1, IFI27, CASP8, MT1X, ST18, ATP10B, RGS9, SP140, PLAAT4, DGKG, EHD3, RNF19B, NRN1, SLC28A3, LYN, CA4, MAX, TNFRSF11B, LRRTM2, TAPBPL, FAM110C, REELD1, RHBDF2, JAK2, TMEM88, KLHDC7A, FSTL4, ZC3H12A, NIM1K, HLA-B, SPATA32, SLC4A10, PDE3A, CIMIP6, CH25H, NUB1, ABCA9, HSPA6, TRIM38, MAB21L1, GBP6, HPCAL1, GBP5, TMEM132D, MX2, SH2B3, CP, IFI6, IRF1, NTRK2, PLA1A, IPCEF1, PDE10A, FAM117B, RSAD2, IL16, ITK, PRRG4, NRP1, MGAM2, CEBPD, C1QTNF9, SLC38A1, CR1L, SEMA3E, NRG2, ACSM1, PSMB10, RBM11, KMO, ABTB2, ALS2CL, IL18RAP, ERAP2, ADAMTSL3, CXCL16, APOL6, IFI44L, STAT1, NFKBIZ, NFKB2, CXCL2, CCDC42, MX1, ZNF467, MCF2L2, BCL2L14, HELB, KCNA2, GPM6A, ASB2, GADL1, CCND1, ESRRB, CYP4F2, TCAF2, MYH7, PML, MR1, CRIM1, RNF24, ZBP1, PIGR, S100B, RAB30, ANK2, C22orf42, RELN, TMEM255B, MTNR1B, SCN1A, PLEK, CYP8B1, GHRL, EXOC3L4, TSHR, PRLR, DRAM1, DCC, GAP43, ATF3, ZSCAN10, S1PR1, PTX3, TAAR1, SEPTIN6, METTL24, CSMD2, MOV10, NCOA3, AKNAD1, GLIPR2, CIMAP3, TENT5A, MDK, SAT1, FAM43A, TGM2, PLA2G1B, DGLUCY, PTPRD, STX11, TRAFD1, SPSB1, AP3B1, TMPRSS2, KPNA7, RPH3A, APOL3, AFAP1L2, NUGGC, STEAP1B, OR13A1, EDN1, TMEM178A, INHBE, HK2, SHC4, EIF4E3, CPVL, NFATC1, PXT1, TRANK1, SLCO5A1, THSD7A, PBDC1, DDX60L, TNFSF10, IL12A, C2CD4B, TRIM5, RUNX1, PIK3AP1, ISG20, KLKB1, TRIM22, CRH, DIO1, CPNE9, NACAD, BHLHE41, NFAM1, SIK1, EGFR, CEBPB, GC, SOX9, OLFML3, SEMA3D, CALCA, VGLL2, GRAMD2A, PSTPIP2, C4orf50, COL24A1, PLA2G10, PHF11, ABCA6, LRP2, NR4A2, HYAL4, TRIM25, CSF1, TNFRSF9, CACNA1E, ITIH6, LY6E, SLC35F1, SSPN, CXCL9, CRYBG1, CDK18, C1QTNF4, HHEX, UST, ARSJ, PLAAT3, CD40, WDR86, LAMP3, ICOSLG, HIVEP2, ACE2, SEC16B, NR4A1, HAP1, CTSS, SHISAL1, MT2A, WIPI1, GPX2, ENPP7, UBR2, SAMD9L, RIPK2, PARP8, DDX60, EGR2, BIRC3, NEU4, CD44, GALM, NAT8, SAMHD1, VWA3B, PCDH17, SMCHD1, TRIM67, XYLT1, SERINC5, HOXB13, SCHIP1, IGFBP3, HSD17B3, KCNC2, FN1, INPP1, MCHR2, AJUBA, FAT3, WNT10A, CHAC1, ANKFN1, NFATC2, DAB2IP, CAPN3, EPSTI1, EGFL6, C9orf153, MEGF11, SAMD4A, DRC1, TFAP2A, KCNE4, CAV2, HLA-A, TMEM229B, ZNFX1, RASGRP3, ACSS1, MUC13, ACTC1, ZNF385C, RNASET2, MPPE1, HSPB1, IRF2, POU5F1B, SETD7, BACH2, KLF4, BLNK, RTP4, CFLAR, CETP, B3GALT1, BSX, OLIG2, KL, NFKBIA, KIAA0040, SLC6A5, SOCS1, FGD6, WARS1, SBNO2, LHX9, TNFAIP3, CGA, PCGF5, CLDN10, GPBAR1, ABCB1, NEDD4, PXDC1, DIO2, ARHGAP12, SFTPA2, PARP14, FCAMR, RAG1, MLNR, APOBEC4, LRRC27, ETS2, FEZ1, CA3, FGF14, CDK6, LIPT1, TMEM140, JDP2, RUNX2, FRAS1, BDKRB2, SCML4, CNTN5, CCDC71L
Column: NIHMS1540810-supplement-2.xlsx-Supplementary_Table_1-Unnamed_6
Caption: Data Fig. 1g. We named these newly mapped regions IREs for “Induced Regulatory Elements” (**Supplementary Table 1**)

Genes (812): PLAAT4, CADPS2, RAMP3, RELB, IL2RA, SLC28A3, RHBDF2, GK, ASCC3, TTC39B, BCL9L, APOB, NUGGC, JUNB, DPYD, ERAP2, OGFR, CA13, CHD5, GJA4, EXPH5, TMPRSS4, CACNG3, IL33, DUOXA2, BATF2, OXTR, SPTLC3, CCN4, A4GALT, ACP2, ANKRD22, VCAM1, DCC, IGSF6, MYH6, RHEBL1, NPFFR1, NELL2, GATA3, HS3ST3B1, EIF2AK2, LAMB3, FST, CTSC, RAPGEF3, PLPP3, ANXA8L1, TRAF3IP2, PCP4L1, ERLIN1, CDC45, PAEP, PDZRN4, GC, BEST1, DEXI, PLA2G4E, CMKLR1, IL12B, CD300LF, INPP1, ALK, EXOC3L1, DNTT, SPRY4, NOS2, TRANK1, TLDC2, MX1, AMBN, KIF25, STIL, RMI2, BMAL2, CPNE5, FGD6, BTN3A3, DTX2, SNX10, KCNN3, FOXC1, ITK, CD83, MCM10, LY6E, SOCS1, PLAC8, SDR16C5, MYH11, ERAP1, ADAMTS9, GBP1, GJD2, MXD1, POU5F1B, GPR141, SLC5A8, WDFY1, FERMT1, LMX1A, ADAM28, ABCC4, CD47, SLC39A14, VGLL2, PTPRZ1, RIPK2, CCL8, ASB2, KCNJ2, RTP4, LMO2, APOBEC3D, MMP3, SMCO2, PTGS2, SERPINB1, ZCCHC2, TRAFD1, TLR4, PRRX1, ADM, KCNU1, XIRP1, CPXM1, RAB31, CLIC2, PDPN, STMN4, RORB, TSKU, MTNR1A, LGMN, NRG3, CCDC68, CCR1, SAMD9, LRRTM2, LAMA3, PDIA3, GRM4, HLA-C, EID3, IFIH1, TBX21, SLAMF7, FOSL1, XDH, KCNA3, USF1, MICB, GCH1, IGF2BP3, ARL9, SCML1, C8B, MIA2, EPSTI1, TGM2, CASP4, CXCL8, SOX2, SSPN, IL15RA, RUNX3, DHRS9, CARS1, CASP8, NT5C3A, NAMPT, ZNF648, ZNF267, GNA13, TRPA1, NYAP2, ZC3H12A, ANTXR2, SLC26A4, VAMP5, TRIM26, ARHGAP20, DENND4A, WNT5A, ZC3HAV1, RELA, S1PR3, PARP9, SLC6A12, OTUD4, PNLIPRP3, FRMD3, ST3GAL1, KCNA2, PTAFR, PLEK, IL7, DPYS, JAK2, EPHA2, SH2B3, PCDH19, SLC35F1, ASNS, OASL, CCDC71L, GFPT2, STAT5A, IL2RB, ACKR3, ASPHD2, CCRL2, PDGFRA, CLMP, MDGA1, BPGM, SMOC1, FAM135A, PARP3, MCUB, LCP2, XRN1, CA1, OPTN, PTPRC, SLC7A11, MSC, TSHR, HDC, SLC38A4, TNFSF13B, C8A, MYO16, PLCH1, MT1M, GADD45G, SGPP2, APOL6, ELOVL7, NFE2L3, CYLD, POU2F2, SNPH, STARD5, RAB24, MUC16, CNP, ISG15, HSH2D, MMAA, CDX1, COL8A2, FLI1, CD72, GLRX, DNAJC12, WDR49, IER5, USP43, RGS20, DESI1, TRIM34, LACTB, SSTR2, PPA1, BRIP1, CCL25, LY96, FGF19, USP18, IL6, TRIB2, HIF1A, TCAF2, ADGRG7, TAT, TMEM92, CCNA1, SCYL3, ICOSLG, RASSF2, TMEM40, KIAA0040, TPH2, ZC3H12C, C3AR1, ABI3BP, CLIC5, PARP10, L3HYPDH, SQOR, SLC2A5, IFITM1, PIK3AP1, CTAGE6, FCRL4, SLC11A2, STS, EXOC3L4, TCIM, BATF3, PDE4B, RSPO3, NAT8, NOD1, TOP1, OGFRL1, PYY, BMPER, PSMA1, FCRLA, TNFRSF1B, ZNFX1, FZD9, NLRC5, GLUL, GNB4, PTGER2, IRAK2, GCNT3, TMEM154, TRIM14, TLL2, PHF11, C2CD4B, MOB3C, CHGA, C20orf141, IRF4, CGAS, KLHL5, HELZ2, HGF, KCNT2, LIPG, IL20RB, IL1RN, MRGPRX3, LAT2, RHOH, LRRC15, HTR2B, KCNV1, DEFB4B, GBP5, SEMA3F, LIF, TRIM69, RNF114, GSDMD, NIM1K, BCL6, BAALC, PHLDA2, IGFBP3, PSTPIP2, CSF1, STC2, SLC24A2, RAC2, HK1, CD69, CCDC160, CDC42SE2, PSMA3, GRIN3A, GZMA, LYPD5, CYP8B1, OAS1, RMC1, KBTBD8, KCNJ10, SNCAIP, H2BC11, CHRNA1, LIPM, C9, DOCK4, TLR2, MSX2, IRF1, INHBE, MYO1B, BCL2A1, ICAM5, TGM5, CH25H, P2RX7, NUB1, GMPR, MSRB1, C5orf15, GRAMD2A, HCAR3, SCUBE2, SLPI, MTHFD2, ACSL4, STAP2, HERC6, CFAP54, ATF3, PALM2AKAP2, C2CD4A, CD74, TUBB1, ADRB2, ACKR2, RAX, LIMK2, UTRN, CCL22, IL4I1, RND3, VEGFC, TEAD4, KIF18A, DDIT4, L3MBTL4, BAZ1A, IL17C, BRINP2, BATF, NCKAP5, FAM110C, GLDN, MMP17, SLCO5A1, LOC102724197, ACOD1, IL12A, STING1, SLC17A6, DRAM1, ITGA1, ARAP2, PTN, SOD2, LAMP3, PGLYRP2, CP, OR51E2, MEGF11, TMOD1, CD274, CTSO, GIMAP8, AQP9, PRRX2, ID1, NKX3-1, DGKG, PPP2R1B, OR52K2, APOL3, CCSAP, PML, ERI1, GBP6, ACTBL2, SFMBT2, GBP2, RIPOR2, PTPN2, RNF19B, IRF8, RCSD1, NRP2, MAP3K8, DDX60L, FGF2, TNIP1, RGS1, CTLA4, DKK3, IL6ST, GIMAP4, IL15, DAPP1, GYPC, IL40, PLAAT2, SLC9B2, SIDT1, CYP24A1, TRAF1, RAB27A, EVA1C, PAQR9, NRN1, RBBP8, RFTN1, PPP2R2B, UHMK1, MOGAT2, CNTN2, MUC17, IDO2, DENND2D, NFKBIA, PLEKHF1, IRF2, ETV6, B4GALT1, FAM241A, CD48, CFAP57, NIPAL4, ENPP6, DUSP6, PLEKHG1, LBP, KDM7A, LRCH2, MR1, ATP10A, TNFAIP2, HCAR2, SERPINB4, SAMHD1, NR4A2, LYN, MLNR, ZEB1, CD300E, IGF2, PSAT1, FGF18, TBX3, RFX5, IFI27, MOCOS, ITGAL, RNF24, LGALS13, LIFR, SLC6A9, BPIFA1, DNAJC15, KYNU, SPOCD1, UVRAG, SEC16B, CYP27B1, CDC42EP1, GGT5, TNFSF18, CD80, CARD16, RALB, C1S, TAAR1, ZFP36, CIITA, TMC3, LIPH, GALNT9, ARHGAP31, NNMT, SP6, CXCL2, CLDN18, MSR1, SLCO2A1, FABP5, SLC26A8, P2RY6, GAD1, LDLR, NOCT, PRLR, SLC7A5, MAP2K3, MAX, TNFAIP6, SAMSN1, TESK2, FBXO6, JAG1, STYK1, ACKR4, DOCK9, COL22A1, PARP14, FAS, PLA2G3, SLC18A3, NETO2, BTC, ARHGAP26, MIDEAS, IL19, ARL5B, GALNT4, SEPTIN4, CFLAR, BEAN1, MTNR1B, NRG2, HSD11B1, GPBAR1, CYREN, TFPI2, RUBCNL, PATL2, FLT3LG, PRRG4, PABIR3, ADCY2, PLXNC1, STARD4, EVX1, N4BP2L1, WTAP, VWA3B, RAD21L1, CDCP1, BANK1, RCN1, CHSY3, NRG1, IRAK3, NCOA7, PTX3, LGALS14, RUFY4, CR1L, FBXO47, BACH1, NPAS4, POMP, ACSL5, PIM2, LAP3, ARID5B, RXFP1, DYNLT1, KCNA1, F2, CA8, GPR37L1, TNFAIP8, LHFPL1, VGF, SLCO4A1, SIM1, NUAK2, AK4, RSAD2, PLIN2, TRIM25, PLA1A, FEZ1, B3GNT2, DUSP5, ACOT4, SHH, MT2A, CCDC125, SLC17A8, CDKN1A, RHBDD1, MOV10, KIF26B, TMEM171, FAM117B, WARS1, SIX1, MXRA5, PSMA6, HAS2, PTTG1, CD40, HELB, KCNH5, CHAC1, NFAM1, SLC30A7, HIVEP2, HK3, NMUR2, FYB1, IL12RB2, HTR7, GRIK4, TNFAIP3, CDC7, RGS16, MYB, HERC5, ASCL2, SAA1, CHST4, DLG2, ZBP1, GPR84, TRIM38, HTR4, LRP1B, SLIT2, GNA15, JADE2, NFKB1, TNFSF10, MYCBP2, SLC43A2, ATP6V1C2, RGS7BP, AIM2, C1QB, NAV3, PRG4, H4C8, MEFV, LRRTM3, PMAIP1, SRD5A3, S100A14, HMGA1, ASCL1, IL7R, MYO1G, RNF144B, PGLYRP3, SLC5A4, CIDEA, BNC1, LGALS9, CARD11, CASP7, PID1, ARHGAP23, MET, METTL24, FAM124A, PRDM1, IFI6, KLF4, FAM163A, TAGAP, NFKBIZ, GSDMC, MKX, ELOVL3, TACR1, SEMA3D, NR4A3, SYNPO2, CD38, ENKUR, PLA2G2D, TLR8, XKR9, CSF2, TAPBPL, TEX29, IL27, HLA-DRA, SHISA5, ACSM2A, SBNO2, CPAMD8, CYP26B1, LYSMD2, PLSCR1, TIFA, IL18R1, SNX20, C1QL2, STX11, ASIC2, CD86, CALHM6, INHBA, SLC15A3, DTL, RIGI, IGFLR1, TNIP3, LY75, LAMC2, HLA-A, RARRES1, CX3CL1, HPX, RNF213, ATP8B4, PDCD1LG2, CFHR3, PLAT, CEBPD, BMP3, CBR3, BCL2L14, NINJ1, HAND1, ETS2, ADGB, CACNG1, RHCG, DSPP, GJB2, TDRD7, IFNAR2, SLC7A14, ZFR2, DENND2B, BST2, EGR2, SLC7A7, CEBPB
Column: NIHMS1540810-supplement-2.xlsx-Supplementary_Table_2-Unnamed_5
Caption: Data Fig. 1g. We named these newly mapped regions IREs for “Induced Regulatory Elements” (**Supplementary Table 1**)

Genes (809): CARD16, ST3GAL1, RBBP8, CD69, B3GNT2, JAK2, RNF114, ATP10A, LRRTM3, PCDH19, TIFA, LGMN, C8B, DTX2, DESI1, ANTXR2, BANK1, SLC35F1, NOD1, BACH1, MKX, CYP27B1, LGALS9, MT2A, CPAMD8, TLR4, CLIC2, DPYD, SH2B3, PIK3AP1, CFHR3, TRIM69, IRF4, ETS2, PDZRN4, DTL, NRG3, MET, LRCH2, KLHL5, RCSD1, TMEM40, PLA2G3, CCRL2, B4GALT1, CCL8, POMP, MIDEAS, IRF1, ZC3H12C, OR51E2, LAT2, ACKR4, CH25H, C1S, CD300E, PRG4, RNF24, LDLR, SLC7A5, LAMC2, PIM2, ERAP1, TRAF1, TLL2, SPOCD1, AK4, GLRX, ANKRD22, BEAN1, C3AR1, PTGS2, PSMA3, PAEP, NKX3-1, NFKBIZ, SNX20, ADGRG7, TRIM14, INHBA, MXRA5, CLMP, PTX3, MYCBP2, STARD5, SAMD9, F2, HSD11B1, SRD5A3, LAMP3, CDKN1A, TUBB1, L3HYPDH, NYAP2, OR52K2, ABCC4, FCRL4, VGF, DOCK4, HAND1, ATP8B4, FST, DAPP1, PLEKHG1, GATA3, FGF2, RARRES1, IL12B, IL15RA, GJA4, C8A, IL4I1, CHSY3, NCOA7, GYPC, LGALS13, IFIH1, KIF25, VGLL2, ASCL2, JUNB, STX11, PTPRZ1, IL33, GC, CNP, PTGER2, IGFLR1, LAMB3, BCL6, CDC42SE2, KBTBD8, DUOXA2, SOCS1, PATL2, PLA2G2D, IGF2, SAA1, ID1, IFNAR2, CDC7, PPP2R2B, MMP3, MMP17, TRIM34, CD74, IER5, SSPN, HCAR2, KCNA1, GALNT9, P2RY6, PSMA6, ENKUR, GZMA, POU2F2, BAZ1A, SNCAIP, RGS1, MTNR1A, SNPH, NOCT, UTRN, PTPN2, BCL9L, PABIR3, RSAD2, MMAA, RHOH, RAD21L1, PML, ARL5B, INHBE, MX1, IL2RA, WDR49, DRAM1, STC2, SDR16C5, WNT5A, ZEB1, SGPP2, PNLIPRP3, SAMHD1, TBX21, TNIP1, CYREN, GCNT3, RELA, LYPD5, HPX, FBXO47, MRGPRX3, NIM1K, C5orf15, CASP7, RSPO3, PLPP3, LMO2, MYO16, PLEKHF1, FAM117B, WARS1, HTR2B, LYSMD2, RTP4, USP43, BPIFA1, TRPA1, TDRD7, GNA15, CFAP57, MCM10, SMCO2, NRG2, CCSAP, SLC26A8, CHRNA1, HCAR3, CPNE5, ERAP2, CCDC125, TMEM92, STAP2, CHGA, NRG1, LY6E, GLDN, LYN, PCP4L1, TAGAP, GPBAR1, TRAF3IP2, GPR84, IL19, S1PR3, EXOC3L4, SPTLC3, GBP5, METTL24, MAP3K8, IL17C, PRRX2, PDE4B, IRAK2, TAPBPL, ASIC2, REELD1, ASCL1, RHCG, PDIA3, GPR141, MLNR, TMC3, IL7, ZBP1, XIRP1, CGAS, GADD45G, FAM110C, LIPH, BST2, SLCO4A1, GAD1, TRIM25, CDCP1, GRM4, PDGFRA, PRLR, NCKAP5, IRAK3, HTR7, CP, TACR1, ERI1, EGR2, LMX1A, EPSTI1, XRN1, ASPHD2, IGF2BP3, ACKR2, CADPS2, ZNF648, CSF1, BEST1, PTAFR, ADGRE5, RNF213, NPFFR1, LHFPL1, SMOC1, MOV10, ARAP2, NAMPT, ARHGAP20, CNTN2, CYP24A1, BMP3, CR1L, RMC1, BRINP2, CCR1, FOSL1, HLA-C, FCRLA, MDGA1, SNX10, IFI6, SCUBE2, TSKU, INPP1, LY96, CD48, DSPP, RNF19B, CASP8, HELZ2, ATF3, CTSC, DYNLT1, EPHA2, STARD4, CA13, DEFB4B, PYY, GK, PPP2R1B, MTHFD2, ASCC3, STING1, OAS1, KCNT2, FLI1, DEXI, KIF18A, NNMT, HK1, C2CD4B, SLPI, SLC43A2, CYP26B1, ETV6, L3MBTL4, GBP2, LACTB, NRP2, LAMA3, SCML1, ENPP6, NR4A3, MUC17, BNC1, LBP, APOL3, SP6, STAT5A, STIL, BTN3A3, FGF19, TNFAIP2, SOX2, ASNS, TNFSF10, PLSCR1, FRMD3, NIPAL4, DNAJC15, NAV3, STS, CIDEA, OGFR, TFPI2, BMAL2, TRIM26, LIFR, ASB2, PHF11, RHBDD1, NETO2, CXCL8, ZC3HAV1, CD47, KCNA2, NUAK2, LIPM, GLUL, IL20RB, SLC18A3, AMBN, FABP5, EXOC3L1, MYH6, GBP1, PAQR9, ZFR2, BCL2A1, S100A14, TMEM171, RAB27A, CA1, XKR9, SLC7A11, SLC24A2, PDPN, EVA1C, GJB2, SLC6A9, LY75, CEBPB, RFX5, KCNU1, RORB, COL22A1, ICOSLG, CA8, SLC5A4, SIX1, PLEK, CMKLR1, RGS7BP, SLC17A6, FAM241A, APOBEC3D, CD83, ZNFX1, CTLA4, CDC42EP1, HERC6, CEBPD, HELB, N4BP2L1, SBNO2, IL27, LRP1B, CHD5, TLDC2, OXTR, DHRS9, RELB, SLC6A12, MOCOS, ACTBL2, ADM, HIF1A, VEGFC, GIMAP8, TGM2, NRN1, TAAR1, PLAC8, BCL2L14, FLT3LG, TLR2, WDFY1, MSX2, CBR3, C2CD4A, HTR4, TMOD1, DOCK9, TSHR, DENND2D, MAX, WTAP, BMPER, RHEBL1, ABI3BP, ERLIN1, SLC39A14, ZNF267, MICB, MTNR1B, AQP9, KCNA3, ADGB, KIF26B, CARS1, EVX1, ARID5B, MEGF11, ZCCHC2, ARHGAP31, BATF2, DCC, PHLDA2, SEC16B, PARP14, PLAT, ZC3H12A, LAP3, GPR37L1, COL8A2, PLAAT4, VCAM1, PLIN2, HDC, SLC7A7, BATF, RXFP1, RIPOR2, CARD11, TOP1, IL7R, SLAMF7, ALK, TNFRSF1B, MYH11, CTAGE6, PTN, LIF, HGF, ELOVL7, CX3CL1, KIAA0040, HK3, FBXO6, NFE2L3, LCP2, PLA2G4E, CSF2, TNIP3, ACSL5, IL6, UHMK1, NUB1, CACNG1, SEPTIN4, TNFSF13B, TPH2, ATP6V1C2, SLC38A4, ICAM5, CRYBG1, UVRAG, FOXC1, CASP4, IGFBP3, LGALS14, HIVEP2, EIF2AK2, FGD6, ACSL4, PRRG4, CFLAR, MUC16, SAMSN1, EID3, PRRX1, GJD2, NFKBIA, TNFAIP3, BTC, CD86, CD274, PGLYRP2, STMN4, FAM163A, ARHGAP26, PARP9, LIMK2, TMPRSS4, SLC15A3, MEFV, A4GALT, PSMA1, CTSO, CCNA1, C1QL2, JADE2, TNFAIP6, ZFP36, ITGAL, SLCO2A1, EXPH5, NOS2, GMPR, SLC2A5, TRIB2, NAT8, OGFRL1, USP18, SERPINB4, IL15, TRAFD1, ELOVL3, CD40, PARP10, SIDT1, AIM2, ACOT4, TEAD4, SFMBT2, NPAS4, JAG1, HMGA1, LRRC15, ACSM2A, RAC2, IL6ST, TMEM154, GNA13, RIPK2, SYNPO2, TEX29, IL12A, MYO1B, BAALC, MOB3C, SEMA3F, PRDM1, SLC17A8, RAMP3, SSTR2, DUSP5, PMAIP1, RUFY4, GIMAP4, STYK1, GSDMD, FAM135A, RGS20, NFAM1, MAP2K3, SPRY4, CYP8B1, ACKR3, IL2RB, DUSP6, CCN4, FGF18, FZD9, GALNT4, CXCL2, H2BC11, TBX3, MSC, PTTG1, OTUD4, CLDN18, VWA3B, SQOR, PTPRC, OPTN, DLG2, FAM124A, GRIK4, MOGAT2, POU5F1B, RASSF2, KDM7A, NUGGC, NINJ1, PLAAT2, CCDC160, KCNH5, PSAT1, RAB24, RCN1, USF1, DGKG, CDC45, BPGM, HLA-DRA, GGT5, GSDMC, TTC39B, MR1, RUBCNL, PGLYRP3, PID1, DPYS, NMUR2, TGM5, CLIC5, APOL6, SIM1, NR4A2, ADRB2, PSTPIP2, PLA1A, ISG15, LIPG, DDX60L, FERMT1, VAMP5, IFITM1, ADCY2, TNFSF18, IFI27, CYLD, C9, IL18R1, RAPGEF3, HS3ST3B1, TLR8, RALB, HSH2D, CFAP54, DDIT4, BRIP1, PDCD1LG2, IDO2, NT5C3A, KCNJ2, DENND4A, MCUB, TCIM, SLC26A4, HAS2, CIITA, TCAF2, C1QB, TAT, IL40, MT1M, SLC5A8, IL12RB2, DKK3, DNTT, NELL2, RND3, SEMA3D, RMI2, CDX1, GNB4, MYB, KCNJ10, GRIN3A, SERPINB1, SLC30A7, MXD1, XDH, ACOD1, KCNV1, CD80, ITGA1, HERC5, IRF8, SLIT2, TNFAIP8, SLCO5A1, CCDC68, OASL, IGSF6, PARP3, RAB31, RNF144B, HLA-A, ADAMTS9, CCDC71L, RUNX3, ACP2, TESK2, SLC7A14, PLXNC1, MSRB1, RFTN1, PLCH1, PPA1, GRAMD2A, IL1RN, RHBDF2, FYB1, TRIM38, CCL22, RGS16, CHAC1, ARL9, ITK, ADAM28, KCNN3, SLC28A3, FEZ1, MYO1G, GCH1, GFPT2, SLC9B2, BATF3, SLC11A2, CD72, CD300LF, DENND2B, CALHM6, C20orf141, NFKB1, LRRTM2, RIGI, DNAJC12, GBP6, FAS, P2RX7, TRANK1, APOB, SCYL3, H4C8, KLF4, KYNU, RAX, CCL25, CACNG3, IRF2, MSR1, NLRC5, CD38, CHST4, SHH, CPXM1, SHISA5
Column: NIHMS1540810-supplement-2.xlsx-Supplementary_Table_2-Unnamed_6
Caption: Data Fig. 1g. We named these newly mapped regions IREs for “Induced Regulatory Elements” (**Supplementary Table 1**)

Paper: PMC7040466
